Paper: PMC11635127
Gene lists read by software from the paper's tables and supplementary files (Rummagene). Names were converted to human gene symbols, whatever the organism studied; row order is not kept.

Column: MCO2-5-e70033-s001.xlsx-Table_S1-451_shared_DEGs_were_identified_among_significantly_upregulated_genes_in_four_OV_datasets
Genes (443): AAMP ACAD9 ACTR3C ADAM8 ADAR ADCK5 ADRA2C ADRM1 AIF1L ALDH3B2 ALKBH6 ANAPC15 ANKRD65 ARHGEF19 ARL6IP4 ARRDC2 ASL ASPM ASRGL1 ASS1 ATAD2 ATG101 ATP5MC1 ATP6V0B AUP1 BACE2 BEND3 BIK BLACAT1 BORA BORCS8 BRIP1 BUB1B BYSL BZW2 CAPG CAPN5 CARD11 CBLC CBS CCDC137 CCNB1 CCNB2 CD24 CD82 CDC20 CDC25A CDC7 CDCA5 CDH6 CDK1 CDKN3 CENPF CENPK CENPM CEP131 CEP55 CHCHD10 CHD8 CHMP1A CHMP4C CHTF18 CKS1B CKS2 CLDN10 CLDN3 CLDN7 CLUH CMTM7 CNNM4 COL18A1 COL4A1 COX5B COX6B1 CP CPSF1 CRABP2 CREB3L4 CRIP2 CRTAC1 CSRNP1 CTHRC1 CTPS1 CTPS2 CTSA CX3CL1 CXCL16 CXCR4 CXXC5 DACH1 DBN1 DCDC2 DEFB1 DEPDC1B DGAT1 DHRS11 DHRS13 DIRAS2 DLGAP5 DNA2 DNMT1 DNMT3B DNPH1 DPM3 DPP3 DTL DUS1L DUSP2 E2F7 E2F8 EHF EIF6 ELF3 ELOB ELOF1 ENDOG ENO2 EPCAM EPHB4 EPHX4 ESM1 ESRP1 EYA2 EZH2 FAM107A FAM171A1 FAM174B FANCE FANCG FARSA FBN3 FBXO6 FEN1 FGF18 FOLR1 FOLR3 FOXJ1 FOXM1 FOXQ1 FUT8 FZD10 FZD2 GALNT2 GALNT6 GAS2L3 GINS1 GIPC1 GJA4 GJB1 GLDC GMEB2 GNGT1 GPM6B GPR160 GPR39 GRAMD2A GRHL1 GRHL2 GSDMD GSTZ1 GTF2IRD1 HAPLN3 HMGA1 HMGB3 HOMER2 HPDL HSPBP1 HYAL3 IDH2 IFI27 IL4I1 IMPDH1 INAVA INHBA INHBB INPPL1 IRAK1 ISG15 JAG2 JUP KATNAL2 KCNH2 KDF1 KIF11 KIF14 KIF15 KIF18A KIF18B KIF20A KIF2C KIF4A KLHL14 KLK6 KLK7 KLK8 KPNA2 KRT14 KRT23 LAMC1 LCN12 LCN2 LEMD1 LGR6 LGSN LIG1 LINGO1 LIPG LMNB1 LONP1 LPAR3 LPCAT1 LRP8 LRRC56 LRRK1 LRWD1 LSM2 LTBP1 LYPD1 LYPD6B MAF1 MAL MCM2 MCM7 MCUR1 MECOM MEIS1 MELK MEMO1 MEOX1 MFAP5 MGAT4B MICALL1 MMP7 MND1 MPZL2 MREG MRGBP MRPL52 MTHFD2 MTX1 MUC1 MUC16 MX2 MYO10 NAA10 NAA38 NACC1 NAPRT NAT14 NCAPG NCAPH NDUFB11 NDUFS6 NDUFS8 NEK2 NETO2 NOMO2 NPM3 NPR1 NR2C2AP NR2F6 NRTN NUAK2 NUSAP1 OSBPL3 OVOL2 OXLD1 PAFAH1B3 PAK1IP1 PALM3 PANK1 PARPBP PAX8 PBK PCBD1 PCBP4 PCDH19 PDE9A PDIA4 PDIA5 PEA15 PFKP PGM2L1 PIK3C2B PIMREG PIPOX PKN1 PLAG1 PLEKHG4B PLEKHS1 PLPP2 PMVK POLR2H POLR2J POR PPP1R35 PRAME PRC1 PRIMA1 PRKX PRR11 PRRC2A PRSS2 PRSS8 PSAT1 PSMD2 PSME2 PSRC1 PTH2R PTX3 PUF60 PUS7 PXDN PYCR1 PYCR3 RAB39B RACGAP1 RAD51AP1 RASSF10 RBCK1 RCC2 RGS1 ROMO1 RPS6KB2 RUNX3 S100A1 S100A14 S100A2 SACK1D SAPCD2 SASS6 SBK1 SCARA3 SCGB1D2 SCGB2A1 SCNN1A SCRIB SDC1 SDK1 SELENOI SFN SH2D3A SIGIRR SKA3 SLC12A7 SLC27A3 SLC34A2 SLC35B2 SLC39A4 SLC4A11 SLC52A2 SLFN13 SMC4 SMIM22 SNRPB SORD SORL1 SORT1 SOX12 SOX17 SOX4 SOX9 SPATA2L SPC25 SPON1 SPSB2 SPTBN2 ST14 ST6GALNAC1 STC2 STIL STMP1 STON2 SUSD2 SYCP2 SYK SYNE4 SYTL1 TACC3 TCF15 TCIM TEAD3 TEAD4 TEDC2 THOC3 THSD4 TIGD1 TIGD5 TIMCC TIMELESS TIMM50 TK1 TLCD1 TMC4 TMCO6 TMEM161A TMEM184B TMEM45B TMEM63C TMPRSS4 TMSB10 TNNT1 TOP1MT TOP2A TPI1 TPRN TRIM28 TRIM47 TRIP13 TSPAN33 TTK TUBA4A TYMS UBA7 UBE2C UBE2S UBE2T UCP2 UGT2B28 UHRF1 UNC5A UNC5B UQCC3 UQCRQ USP18 VSIG10 VTCN1 VWCE WDR43 WFDC2 WNT7A XKR4 XPR1 YARS2 YDJC ZBTB22 ZBTB42 ZMYND19 ZNF367 ZNF692 ZNF707 ZWILCH ZWINT

Column: MCO2-5-e70033-s001.xlsx-Table_S1-275_shared_DEGs_were_identified_among_significantly_down-regulated_differential_genes_in_four_OV_datasets
Genes (273): AADACL2 ABCA8 ABHD12B ADAMTS3 ADCYAP1 ADGRD1 ADH1B ADH1C AKR1C2 ALDH1A1 ALDH1A2 ALDH1A3 AMDHD1 ANG ANGPTL1 ANKRD29 ANO5 AOX1 AQP9 ARHGAP18 ARHGAP44 ARMCX1 ARX ASTN1 ATL1 ATP10D ATP7B B3GALT2 BAMBI BBS12 BCHE BCO2 BDKRB1 BEX1 BEX5 BICC1 BMP2 BNC1 BNC2 BST1 C4B C7 CACNA2D1 CADPS2 CALB2 CAV1 CAVIN2 CCDC68 CCDC80 CELF2 CFAP221 CFH CFI CGNL1 CHGB CHRDL1 CLDN15 CLEC4M CLMP CNRIP1 CNTN4 CPB1 CPE CPED1 CSF2RB CXCL6 CYBRD1 CYS1 DAB2 DCN DDR2 DIRAS3 DOCK11 DPP10 DPYD DSC3 ECM2 EFEMP1 ENOX1 ETNPPL EZR FABP4 FAM133A FAM153A FAM89A FCGR3B FGF13 FLRT2 FLRT3 FYB2 FZD7 GABRG1 GADL1 GATA5 GFPT2 GHR GIMAP2 GIPC2 GLT8D2 GNAI1 GNG11 GPM6A GPR34 GPRASP1 GPRASP2 GSDME HAS1 HBA1 HBB HBD HBG1 HHIP HLF HOXC6 HPSE HSD17B2 HSD17B6 HSPA2 HSPB3 ID3 IDNK IGSF11 ILDR2 INMT ISOC1 ITLN1 KBTBD11 KCNJ2 KCNJ8 KCNT2 KDR LAMA2 LGALS2 LHX2 LHX9 LRP2 LRRN4 LRRN4CL LXN MAOA MARCO MBNL3 MCTP2 MEDAG MEF2C MEIS2 MEOX2 METTL25 MGARP MGP MNDA MRC1 MYZAP NALF1 NAP1L2 NAP1L3 NAP1L5 NBEA NCR3LG1 NDN NDNF NEFH NELL2 NFKB1 NKAIN2 NPY1R NR3C2 NXPH2 OGN OLFML1 OMD PABPC5 PAPSS2 PBX3 PCDH17 PCDH9 PCOLCE2 PCSK5 PDE8B PDGFD PEG3 PEX5L PGR PHLPP2 PITPNC1 PJA2 PKD2 PKHD1L1 PLEKHH2 PLSCR4 PPM1E PPM1K PRG4 PRKAR2B PROCR PROS1 PRSS35 PSD3 PTGIS PTHLH PTPN13 PTPRZ1 PWWP3B RAB27B RAB31 RAB33A RAB38 RADX RARRES1 REEP1 RGS18 RGS2 RGS22 RGS4 RNASE4 RNF128 RTN1 RYR2 S100A8 SBSPON SCN3B SEL1L2 SEMA5A SERPINB9 SERTM1 SFRP1 SGCG SH3GL2 SHISA3 SLC16A1 SLC16A4 SLC17A5 SLC25A21 SLC30A4 SLC31A2 SLC41A2 SLC46A3 SLC4A4 SNAI2 SNCA SNCAIP SPOCK1 STK26 SYT1 SYT4 TCEAL2 TCEAL7 TCF21 TDRD10 TFPI TFPI2 THBD TLL1 TLR1 TMEM200A TMEM255A TMEM98 TNFSF13B TPBG TRIM6 TSPAN5 TSPAN8 TVP23A UFSP2 UNC5D VGLL3 VLDLR WASF3 WNT2B WNT5A ZCCHC24 ZFPM2 ZNF385B

Column: MCO2-5-e70033-s001.xlsx-Table_S3-677_genes_were_up-regulated_and_487_genes_were_down-regulated_in_shSELENOI_cells_compared_to_shNC_cells
Genes (1125): A2ML1 ABCA12 ABCG2 ABHD14A ABHD14B ABHD17C ABTB3 ACBD4 ACCS ACHE ACKR3 ACP7 ACSF2 ACSL4 ACSL5 ACSM3 ACTN1 ACYP2 ADAM15 ADAM19 ADAMTS13 ADAMTS6 ADAP1 ADAP2 ADGRA2 ADGRF1 ADI1 AEN AGR2 AGT AHRR AK5 AKAP12 AKNA AKR1B10 AKR1B15 AKT3 ALDH1A3 ALDH2 ALDH3A1 ALDH4A1 ALDH5A1 ALDH9A1 ALDOC ALOX5 AMN1 AMT AMTN ANGPTL4 ANKRD1 ANKRD10 ANKRD18B ANKRD22 ANKRD30A ANKUB1 ANO1 ANO5 ANP32A ANTXR1 ANXA10 ANXA8L1 AOX1 APBB1 APC2 APH1B APLP1 APOH AQP10 AQP3 AQP5 AREG ARHGAP26 ARHGAP33 ARHGAP45 ARHGEF17 ARHGEF4 ARID3B ARID5A ARL14 ARL17B ARL4A ARL4D ARNT2 ARSA ASPH ATG16L2 ATP10D ATP1A3 ATP5F1B ATXN1 AVPI1 B3GALT5 B3GNT3 B3GNT7 B4GALNT4 B4GALT6 BAAT BACH2 BAIAP2L2 BBC3 BCAS1 BCL2L15 BDH2 BHLHE40 BICC1 BMF BMP2 BMP8B BMPR2 BOK BPGM BPHL BRSK1 BRSK2 BTN2A2 C1QBP C1orf116 C1orf21 C1orf226 C20orf96 C2CD4A C3orf18 C5 CA11 CA12 CA13 CABLES1 CACNG4 CALCOCO1 CALD1 CAMK2D CAMK2N1 CAPN12 CAPN2 CAPN8 CASZ1 CAVIN1 CBR1 CCDC160 CCDC40 CCDC59 CCDC80 CCDC9B CCL20 CCN1 CCN2 CCNG2 CD109 CD55 CD99 CD99L2 CDC42EP3 CDH18 CDH2 CDIP1 CDK14 CDKL2 CDKN1A CDKN2B CDKN2D CEACAM1 CEACAM5 CEACAM6 CEBPA CELSR3 CEMIP CEP112 CEP162 CEP85L CEP89 CERCAM CES1 CFAP119 CFAP57 CFH CGB7 CGB8 CGNL1 CHD1L CHFR CHRNB1 CHST11 CHST3 CHST7 CIDEC CKAP4 CKMT1A CKMT1B CLCN7 CLDN1 CLDN10 CLDN18 CLEC16A CLU CNKSR2 CNN3 CNNM1 CNR1 CNTN1 CNTNAP1 COA6 COL12A1 COL17A1 COL18A1 COL1A1 COL27A1 COL4A1 COL4A3 COL4A4 COX6B2 CPLX2 CPNE8 CPPED1 CRABP2 CRACD CRAT CRCT1 CREB5 CRIP2 CSF1R CSMD3 CSPG5 CST1 CSTA CTNNA3 CTSF CTSH CTSO CUL9 CXCL1 CXCL3 CXCL8 CYBA CYP1A1 CYP24A1 CYP2S1 CYP4F12 CYRIA CYTH3 DAPK2 DAPK3 DAPP1 DBN1 DCBLD1 DCDC2 DCLK2 DDAH2 DEF6 DENND2B DENR DGKG DHRS9 DIAPH3 DIS3L DLC1 DLGAP1 DLL1 DMD DNAAF19 DNAAF9 DNAH5 DNAJB5 DNAJC6 DNASE1 DNM1 DOCK3 DPYSL3 DRAM1 DRC9 DSE DTL DTNA DUOX1 DUSP5 DUSP6 DUSP8 DYRK2 DYSF DZIP1L ECM1 EDIL3 EDN1 EEF1AKMT1 EFEMP1 EGLN3 EID3 EIF4E3 ELMO1 ELOVL2 ELOVL6 EMG1 EMP1 ENC1 ENO2 ENPP1 ENTPD3 EPAS1 EPHA7 EPHB2 EPHB3 EPN3 EPPK1 EPS8 EPS8L1 EPSTI1 EREG ESR1 ETNK2 ETV1 ETV4 ETV5 EVC2 EVI5L EYA2 F2 F5 FA2H FADS2 FADS3 FAM156B FAM171A2 FAM187A FAM227A FAM229A FAM3C FAS FAT4 FBN1 FBXL13 FBXL2 FBXO27 FBXO32 FBXO43 FCGRT FERMT2 FEZ1 FGD1 FGD3 FGF1 FGF19 FGF2 FGF5 FGFBP1 FGFR1 FGFR2 FHL3 FHOD3 FIBCD1 FILIP1L FKBP4 FMN1 FN1 FN3K FOXD2 FOXO4 FOXQ1 FOXS1 FRAS1 FREM2 FRMD6 FST FSTL3 FXYD3 FZD2 FZD4 FZD5 GABRA3 GABRP GADD45B GALC GALNT5 GAPDH GATM GBP3 GCC2 GCNT1 GCNT3 GCNT4 GCOM1 GDA GDF15 GIPC2 GJB1 GJB2 GKAP1 GLIPR1 GLIS3 GLRB GLRX2 GLUL GOLGA8A GPAT3 GPATCH4 GPC4 GPLD1 GPN3 GPR137C GPR161 GPR176 GPRC5A GRAMD1A GRAMD1B GRB10 GRB14 GRIK2 GRK5 GRN GSN GSTM1 GSTM4 GSTP1 GTF2IRD2B H2AC6 H2BC12 H2BC21 H6PD HACD1 HAS2 HAS3 HCFC1R1 HCN2 HDAC5 HDAC6 HES4 HES6 HEY1 HHLA2 HIP1 HK2 HKDC1 HLA-DMA HLF HMGA2 HMOX1 HNF4G HNMT HNRNPU HOGA1 HPCAL1 HPGD HS3ST1 HSD3B7 HSH2D HSPA12A HSPA2 HSPB1 ICAM1 ID1 ID4 IER5 IER5L IFFO2 IFI16 IFI35 IFI44 IFIT1 IFIT2 IFIT3 IFNAR2 IGFBP2 IGFBP6 IGFL1 IL11 IL11RA IL17RB IL17RD IL1R2 IL1RN IL20RA IL27RA IL31RA IL32 IL6R INAFM1 ING4 INKA2 INSIG1 IQANK1 IRF7 ISG20L2 ISYNA1 ITGAV ITGB3 ITIH2 ITM2A IYD JAKMIP3 JUNB JUND KATNAL1 KCNH8 KCNJ16 KCNK5 KCNK6 KCNN4 KCNS1 KCTD12 KCTD3 KCTD7 KIAA0040 KIAA0408 KIF12 KIF3C KIFC3 KITLG KLC3 KLF11 KLF12 KLF2 KLF4 KLF5 KLF6 KLF7 KLF8 KLF9 KLHL24 KLHL29 KRABD2 KRABD3 KREMEN1 KRT13 KRT14 KRT15 KRT17 KRT20 KRT4 KRT6A KTI12 L3MBTL3 LAPTM5 LBR LCAT LCN2 LDHB LDOC1 LEPR LFNG LGALS9 LGALS9B LGALS9C LGR4 LHPP LIF LIN7A LIPG LMNA LOXL1 LOXL4 LPAR5 LRATD1 LRP1 LRRC8B LRRK2 LRRTM3 LRRTM4 LSS LTBP1 LTBP2 LTBP3 LTBR LUM LXN LYAR LYPD3 LYSMD1 LYSMD2 MAB21L3 MACC1 MAF MAGEC1 MAGOHB MAL2 MALL MANSC1 MAP1A MAP1LC3A MAP2 MAP3K5 MAP7D2 MAPDA MAPK11 MAPK8IP1 MARCHF9 MARCKSL1 MAST3 MATN2 MBNL2 MBOAT1 MCAM MCC MCF2L MDM2 MECOM MEGF6 MEGF8 MEIS3 METAP2 MEX3A MEX3B MFSD2A MGAT4A MGAT5B MGST1 MIA2 MIB1 MICAL1 MICAL2 MICB MID1 MILR1 MIMS2 MLKL MLPH MMD MME MMP1 MMP10 MMP16 MMP24 MNS1 MOB3C MORN4 MPP2 MPRIP MPZL2 MRPS35 MSR1 MST1R MTARC1 MTCL3 MTMR3 MTURN MUC13 MUC16 MUC20 MUC5B MXD3 MXD4 MYADM MYEF2 MYH16 MYH9 MYL9 MYLK MYO1D MYO3A MYOM1 MYT1L MYZAP NACA NAMPT NAP1L2 NAT14 NATD1 NAV3 NBEA NCF2 NEBL NECTIN4 NEDD9 NEIL2 NEK11 NEK7 NEURL1B NFASC NFKBIZ NICN1 NINJ1 NINL NIPAL4 NLGN2 NME4 NMT2 NNMT NOP2 NPTXR NR2F2 NR3C2 NR4A1 NRBP2 NRCAM NRG4 NRP2 NT5E NUAK1 OAS1 OASL OCEL1 OLFM2 OLFM4 OLFML2A OLFML2B OPTN ORAI2 ORC1 ORMDL3 OSBPL1A OTUD1 OXTR PABIR3 PACS1 PADI1 PAG1 PALLD PAPLN PAQR8 PARD3B PBLD PBXIP1 PCDH17 PCDH20 PCDH7 PCDH9 PCDHA10 PCDHA11 PCDHB2 PCDHB5 PCDHB6 PCDHGA7 PCED1A PCSK1N PCSK5 PCSK9 PDE10A PDE2A PDE5A PDGFB PDGFD PDLIM7 PDZK1 PELI2 PEPD PER1 PER3 PFKFB4 PGAM5 PGBD5 PGCKA1 PGM2L1 PHF7 PHGDH PHLDA1 PHLDB2 PIEZO1 PIGR PIK3CD PIK3IP1 PIM2 PINK1 PITPNM3 PITX1 PKHD1 PLA2G15 PLAT PLBD1 PLCB4 PLCD1 PLCE1 PLCG2 PLCH2 PLD3 PLEKHG1 PLIN2 PLLP PLPP1 PLXDC2 PLXNA3 PMEPA1 PNRC1 POLR3B PPARG PPARGC1B PPL PPP1R14C PPP1R3B PPP2R2B PPTC7 PRDM5 PREX2 PRKD1 PROC PROCR PROS1 PRR13 PRR36 PRSS22 PRSS23 PRSS3 PSG4 PSMB4 PTBP2 PTGES PTGS1 PTHLH PTK2B PTK6 PTPRB PTPRF PTPRH PTPRK PXDC1 PXMP4 PYGB PYM1 PYROXD1 QRICH2 QSOX1 RAB11FIP4 RAB27B RAB32 RAB38 RAB3B RAB3D RAB9B RABAC1 RABGGTB RAPGEF3 RASD2 RASGRF1 RASGRP1 RASGRP3 RASSF3 RASSF5 RASSF6 RASSF9 RBM14 RBMXL1 RBP1 RCN1 RCSD1 REEP1 REEP6 RELL1 RFLNB RGS2 RHOB RHOF RIN1 RITA1 RNASET2 RND1 RNF157 RPL6 RPLP0 RPLP1 RPS17 RPS26 RPS27 RSU1 RTN2 RTN4RL2 RUNDC3B S100A14 S100A16 S1PR5 SACK1A SAMD4A SAT1 SBK1 SCD5 SCEL SCN3A SCNN1A SDC3 SEC31B SELENOI SELENOP SELL SEMA3A SEMA3C SEMA3E SEMA3G SEMA4A SEMA6A SEMA7A SERPINA1 SERPINB1 SERPINB5 SERPINE1 SESN3 SETD7 SEZ6L2 SFRP4 SGK2 SGPP2 SH3BP1 SH3GL3 SH3KBP1 SH3TC1 SH3TC2 SHC1 SHH SHROOM2 SIDT1 SIPA1 SIRPA SLC12A4 SLC16A2 SLC16A3 SLC19A3 SLC1A4 SLC25A42 SLC26A2 SLC27A1 SLC27A2 SLC2A12 SLC2A5 SLC2A6 SLC31A2 SLC35D1 SLC38A1 SLC39A13 SLC44A5 SLC45A3 SLC4A4 SLC66A3 SLC6A8 SLC6A9 SLC7A8 SLCO4C1 SLIT3 SLITRK1 SMAD9 SMAGP SMPDL3A SMTN SNRPF SNTB1 SNX33 SORBS2 SOX12 SOX13 SOX4 SOX9 SPATA17 SPATA31D1 SPECC1 SPMIP4 SPOCK1 SPOCK2 SPOCK3 SPPL2B SPRR3 SPRY4 SPTBN5 SPTLC3 SRGN ST3GAL2 ST3GAL5 ST6GALNAC1 ST6GALNAC2 STAMBPL1 STARD9 STAT5A STEAP1 STEAP2 STOM STXBP1 SULT1A1 SULT1A4 SULT1E1 SULT2B1 SUSD1 SYNE2 SYNGAP1 SYNPO SYT12 SYT17 TACC2 TAF1A TAF7 TARBP1 TARS3 TBC1D16 TBC1D30 TBCD TBKBP1 TBXAS1 TCEA2 TCN2 TDG TEAD2 TEF TFEB TFPI2 TGFA TGFB1I1 TGFB2 TGFBI TGFBR1 TGFBR2 TGFBR3 THBD THBS1 THSD4 TIAM2 TIMP1 TINAG TLCD2 TLDC2 TLN2 TLR4 TM7SF2 TMCC3 TMEM102 TMEM131L TMEM132A TMEM140 TMEM145 TMEM150C TMEM151A TMEM156 TMEM17 TMEM37 TMEM38A TMEM44 TMEM45A TMEM47 TMEM86A TMPRSS11E TMPRSS13 TMSB15B TMT1B TNC TNF TNFAIP2 TNFRSF10D TNFSF10 TNFSF15 TNS1 TNS4 TOMM20 TOX TP53 TP53INP2 TPM1 TPRG1 TRAF1 TRAM1 TRAPPC6A TRERF1 TRIM24 TRIM29 TRIM38 TRIO TRMT9B TRNP1 TRPC1 TRPV6 TSGA10 TSHZ1 TSNARE1 TSPAN1 TSPAN10 TSPAN8 TTC22 TTC7B TTLL3 TTLL7 TUBB3 TVP23C-CDRT4 TXNRD3 TYRO3 UBD UCHL5 UGT1A9 UGT2A3 UGT2B15 UGT2B4 UGT2B7 UGT8 UNC5B UPK1B UPP1 USH1C USP2 UTP4 VGLL3 VILL VPS41 VSIG1 VXN WDR91 WHRN WIPI1 WNK2 WNT4 WNT5A WNT9A WWOX XKR9 XKRX YIF1B YOD1 YPEL2 YPEL5 ZBED2 ZBTB18 ZBTB7B ZDHHC14 ZDHHC24 ZDHHC8 ZFP36L1 ZFYVE1 ZHX2 ZNF114 ZNF138 ZNF28 ZNF320 ZNF426 ZNF44 ZNF468 ZNF577 ZNF587B ZNF600 ZNF649 ZNF680 ZNF713 ZNF75D ZNF813 ZNF814 ZNF83 ZNF883 ZNF91 ZSCAN31
